Paper: PMC8818794
Gene lists read by software from the paper's tables and supplementary files (Rummagene). Names were converted to human gene symbols, whatever the organism studied; row order is not kept.

Column: DataSheet_1.docx-0-IgM_autoantibodies
Caption: PIK3CA, and JAK2 among the 31 differential autoantibodies as the candidate IgM indicators ( **Supplementary Table S1**)  Click here for additional data file
Genes (26): ALK, APC, CDC73, CTNNB1, EGFR, ERBB2, EZH2, FGFR3, FOXL2, H3C2, IKZF1, JAK2, JAK3, KIT, KLF4, MED12, NFE2L2, PDGFRA, PIK3CA, PTPN11, RNF43, SMO, SPOP, SRSF2, TSC1, TSHR
